Paper: PMC4808020 (part 1 of 2)
Gene lists read by software from the paper's tables and supplementary files (Rummagene). Names were converted to human gene symbols, whatever the organism studied; row order is not kept.

Column: oncotarget-07-0593-s003.xls-U373_vs_NHA_Up-Reg-GeneSymbol
Caption: cells, with 262 and 246 genes to be up-regulated, respectively (Supplementary Table S1 and **Supplementary Table S2**)
Genes (258): ABHD3 ACD ACP6 ADORA2B ADRM1 AKR1B10 AKR1C1 AKR1C2 AKR1C3 ALDH1A3 AMPD1 ANXA1 ARL4A ASPM ATAD2 ATP1A1 ATP6V1F AURKB BARD1 BCAP31 BCAS2 BHLHE40 BIRC5 BTBD3 BUB1B CBR1 CCNB1 CCNB2 CCNE2 CCT6A CD58 CD70 CD9 CDC20 CDC6 CDK1 CDK5 CDKN3 CENPU CEP55 CFI CHCHD3 CHIC2 CHN1 CKB CKLF CKS1B CLEC2B CNR1 COA4 CRYAB CTSH CTSL CUL1 CXCL8 CYC1 DBF4 DCK DCXR DDX39A DEK DHCR24 DHFR DIRAS3 DKK1 DRC9 DTL DUT DYNC1I1 EBP ECT2 EDNRB EFHD2 EIF2S3 EPHA3 EZH2 FABP7 FAM111A FAM3C FANCI FDFT1 FEN1 FGF13 FOXG1 GCLM GEM GGH GINS1 GINS2 GMNN GPM6A GPM6B GPNMB GUSB HACD2 HAT1 HDAC1 HEY1 HJURP HLA-A HLA-B HLA-C HLA-G HMGB2 HMMR HOXB7 HPRT1 HS3ST3A1 HSPB8 HSPD1 HSPE1 HSPH1 IDH3A IFIT1 IGSF3 IL13RA2 IL18 IL7R INSIG1 IRAK1 ISG15 ITGB3BP KCTD12 KHDRBS3 KIF11 KIF14 KIF18B KIF23 KIF2C KIF4A KRT15 KRT81 LAMP2 LGALS3BP LMO3 LRP8 LY96 LYPD1 LYPLA1 LYSET MAD2L1 MAGEA12 MAGEA3 MAGEA6 MCM2 MCM3 MCM6 MCM7 MELK MREG MRPL33 MRPS33 MX1 NCAPG NCAPG2 NDC80 NDP NDUFB2 NEDD9 NES NEU1 NIBAN1 NIPA2 NIPSNAP2 NQO1 NRCAM NRIP1 NUSAP1 PAQR3 PBK PCLAF PEG10 PFKFB3 PIMREG PIPOX PIR PLAAT3 PLEKHB1 PLP2 PLPP2 PLSCR1 PMAIP1 PMP22 PODXL POPDC3 PPP1CB PPT1 PRC1 PRPS2 PSMB3 PSMB8 PSMC2 PTHLH PTPRZ1 RACGAP1 RAD51AP1 RB1CC1 RBBP7 RDX REEP5 REPIN1 RFC2 RFC4 RNASEH2A RPA1 RPA3 RPS21 RRAGD RRM2 S100A2 S100A6 S100B SCD SCHIP1 SCRG1 SERINC5 SERPINE2 SGCE SHCBP1 SLC25A13 SLC25A5 SLIT2 SMC4 SNRPA1 SNX10 SNX7 SOX9 SPAG5 SPC25 SPP1 SRPX SSX2IP SUZ12 SYPL1 TACC3 TFRC TK1 TKT TMEM97 TMX1 TOB1 TOP2A TOX3 TPD52 TPX2 TRIP13 TRPS1 TTC19 TTF2 TTK TUBG1 UBE2C UBE2S UPP1 USP1 VLDLR ZWILCH ZWINT

Column: oncotarget-07-0593-s003.xls-U373_vs_NHA_Down-Reg-GeneSymbol
Caption: cells, with 262 and 246 genes to be up-regulated, respectively (Supplementary Table S1 and **Supplementary Table S2**)
Genes (298): ABAT ACKR3 ACTA2 ADAMTS1 ADAMTS5 ADGRA2 ADGRL2 ADGRL4 ADM AEBP1 AGTR1 AHR ALDH2 ANOS1 ANPEP ANXA6 APOBEC3B ARMCX1 ARMCX2 ASS1 ATP1A2 BASP1 BDH2 BDNF BEX1 BEX4 BGN BMP2 BMP4 C14orf132 C1orf54 CAND2 CAPG CAVIN3 CCND2 CD200 CD24 CD248 CDH10 CDKN1A CDKN2A CDO1 CELF2 CEMIP CFH CFHR2 CHFR CHRDL1 CHST15 CITED2 CLDN1 CLDN11 CLEC3B CLSTN2 CNN1 COL16A1 COL1A1 COL3A1 COL4A1 COL4A2 COL5A1 COL6A3 COL8A1 COL8A2 COLEC12 COPZ2 CORO2B CPA3 CPA4 CPE CREB3L1 CRHBP CRISPLD2 CSPG4 CXCL1 CXCL12 CXCL6 CYBA CYP1B1 CYTL1 DAAM2 DAB2 DAPK1 DBN1 DCHS1 DCN DDAH2 DKK2 DLC1 DNAJC15 DSC3 DSP DZIP1 ECM1 EDNRA EFEMP2 EFS ENOSF1 ENPP2 EPS8L2 EVL EXT1 F2RL1 F2RL2 FABP5 FAF1 FAP FARP1 FBLN1 FBLN2 FBLN5 FBN1 FBN2 FERMT2 FHL1 FKBP11 FLNC FLVCR2 FN1 FOXD1 FOXF1 FSTL1 FZD2 G0S2 GALC GALNT6 GAS6 GDF10 GDF5 GPR37 GPRC5A GPX7 GREM1 HACD1 HMGA2 HSPA1A HSPB6 HSPG2 HTATIP2 IER3 IFITM2 IGF2BP3 IGFBP3 IGFBP4 INHBA INHBE INPP4B KCNJ13 KCNK2 KISS1 KRT18 KRT19 LAMB1 LBH LDB2 LDHA LHX2 LIMA1 LMOD1 LOX LOXL1 LPAR1 LRRC17 LTBP1 LTBP2 LUM LXN MAFB MAGEH1 MAP3K7CL MARCKSL1 ME1 MEST MFAP2 MFAP4 MFAP5 MFGE8 MICAL2 MIF MLPH MMP2 MN1 MXRA5 MXRA8 MYL9 NAP1L3 NBL1 NDN NETO2 NGF NID2 NINL NLRP2 NOX4 NPR3 NREP NTM NUDT11 NYNRIN OLFML3 OXTR PALLD PAMR1 PAPPA PCDH7 PCOLCE PCOLCE2 PDE5A PDGFRB PDLIM1 PDPN PERP PGAP4 PLA2G4A PLCB4 PLIN2 PLPP3 PLTP POSTN PPM1H PRR16 PRSS12 PSTPIP2 PTGER2 PTGIS PTK7 PTPRM PTX3 PXDN PYCARD QPCT RAB11FIP1 RBP1 RCN3 RFTN1 RGS4 RGS5 RIOX1 RNF128 RPS6KA2 SALL2 SCG5 SCN9A SECTM1 SEPTIN11 SERPINF1 SERPINH1 SEZ6L2 SFRP1 SHROOM2 SIGMAR1 SIX3 SLC14A1 SLITRK5 SMAD7 SMURF2 SOX11 SPINT2 SPON2 SRGN SSPN STC2 SUSD5 SYNC SYNDIG1 SYNE3 SYNPO TAGLN TBC1D19 TES TFPI2 TGFB1I1 THBS1 THBS3 TIMP3 TM6SF1 TMEM35A TMSB15A TNFRSF10D TNFRSF11B TNS1 TPM1 TPM2 TRHDE TRIM58 TSPYL5 VGLL3 WNT5A WNT5B XYLT1 ZFPM2 ZIC1 ZMAT3 ZNF135 ZNF185 ZNF329 ZNF423 ZSCAN18

Column: oncotarget-07-0593-s002.xls-U87-MG_vs_NHA_Up-Reg-GeneSymbol
Caption: the U373 and U87-MG cells, with 262 and 246 genes to be up-regulated, respectively (**Supplementary Table S1**)
Genes (243): ACOX2 ADGRG1 ADRM1 AGAP1 AIM2 AK4 AKR1B1 AKR1B10 AKR1C1 AKR1C2 ALDH1A3 ALDOC ANXA1 APOBEC3B AQP9 ARHGAP22 ARHGDIA ARRB2 ASF1B ATAD2 ATP6V1F BAALC BDKRB1 BHLHE40 BHLHE41 BHMT2 BLVRB BNIP3 BUB1B C1QTNF1 C2CD2 C3 CA12 CA9 CARS2 CCNA2 CD44 CD74 CD82 CDC20 CDK1 CDKN3 CEBPB CENPU CEP55 CHI3L1 CIT CLEC2B COL15A1 COL6A3 CPEB1 CREG1 CSF3 CSTB CTDNEP1 CTSK CTSS CXCL1 CXCL2 CXCL3 CXCL8 CYC1 DDX39A DEPDC1 DEPP1 DHFR DNM1 DRC9 E2F1 EFHD2 EMP1 ENO2 ERAP2 EREG ESPL1 FAM111A FANCG FEN1 FGF2 FOSL1 FTH1 FXYD5 GALNT12 GCLM GEM GFPT2 GLRX GNG11 GPSM2 GSTO1 HAS1 HILPDA HJURP HLA-B HLA-DPA1 HLA-DPB1 HLA-DRA HMMR HMOX1 HOXB2 HPCAL1 HS3ST3A1 HTRA1 IFI30 IGFBP1 IL13RA2 IL1B IL36RN IL6 INSIG1 IRAK1 ITGA3 ITGBL1 ITPR1 KCTD12 KIF18B KIF5C KYNU LIF LPXN LRP8 LRRC15 LY96 MAFF MAP2K1 MAPKAPK3 MCM2 MCM3 MCM4 MCM5 MCM6 MCM7 MCTP2 MELK MET MGLL MMD MME MMP3 MRGBP MT1F MT1H MT1X MTHFD2L MYO1D NAMPT NCAPG NCAPG2 NDP NDRG1 NFKBIA NMB NMU NPC1 NRGN NRIP3 NRN1 NT5E NUSAP1 PALMD PBK PCLAF PFKP PI3 PID1 PKM PLAUR PLTP POPDC3 PPIF PRC1 PRIM1 PROCR PTGES PTGS2 PTPN3 PTPRN2 PXN RAB20 RAB27B RAB5IF RAC2 RFC3 RFC5 RGS20 RNASEH2A RPA3 RRAD RRM1 RRM2 SCD SCG5 SERPINB2 SERPINB7 SERPIND1 SH2B3 SHCBP1 SIGLEC15 SLC35G2 SLC39A14 SLC43A3 SLC6A8 SLCO4A1 SMTN SNAP25 SOD2 SPAG4 SPP1 SQOR SRGN STC1 STEAP1 STX1A SYNDIG1 TFB1M TFPI2 TFRC TGM2 TIMP4 TK1 TMEM109 TMEM132A TMEM158 TMEM255A TMPRSS15 TNIP1 TNNT1 TPD52 TPX2 TREM1 TRIP13 TUBA4A TUBG1 UBE2C UBE2S UGT8 UPP1 VEGFA VRK1 WBP2 ZC3H12A ZNF395 ZWINT

Column: oncotarget-07-0593-s002.xls-U87-MG_vs_NHA_Down-Reg-GeneSymbol
Caption: the U373 and U87-MG cells, with 262 and 246 genes to be up-regulated, respectively (**Supplementary Table S1**)
Genes (343): A2M ACKR3 ACTA2 ACTG2 ADAM19 ADAM9 ADGRA2 ADGRL4 AEBP1 AFAP1 AMIGO2 ANGPT1 ANOS1 ANPEP ANXA3 ARHGAP29 ARID5B ARSJ ATP10D AUTS2 BAMBI BEX4 BGN BST1 C1RL CADM1 CAND2 CAP2 CAV2 CBS CCL2 CCN1 CCN2 CCND2 CD24 CD248 CDH10 CDH11 CDH2 CDH6 CDKN2A CDO1 CELF2 CEMIP CEMIP2 CFHR2 CHFR CHRDL1 CHST15 CILK1 CITED2 CLDN1 CLDN11 CLEC3B CLSTN2 CNN1 CNN2 CNN3 COL11A1 COL18A1 COL1A1 COL1A2 COL21A1 COL3A1 COL4A1 COL4A2 COL4A5 COL5A1 COL5A2 COL8A1 COL8A2 COLEC12 COPG1 CPE CRIM1 CRISPLD2 CSRP2 CXCL12 CXCL6 CYTL1 DACT1 DAPK1 DDAH1 DDAH2 DDX3Y DENND2A DES DKK1 DKK2 DKK3 DMD DNAAF2 DNAJB4 DOCK4 DOK5 DPYD DPYSL3 DSC3 DSP DYNC1LI1 EAPP EDNRA EFEMP1 EFEMP2 EIF1AY EMILIN1 EN1 EPB41L3 EPHA2 EPHB6 F2R FAF1 FAT1 FBLN1 FBLN5 FBN2 FERMT2 FHL1 FILIP1L FKBP11 FNBP1L FNDC3B FOCAD FOXF1 FSTL1 FZD2 FZD7 GALNT7 GAS1 GAS6 GBP1 GDF10 GJA1 GLIPR1 GLT8D2 GPC4 GPX7 GRAMD2B GSTA4 GSTM3 H2AC6 H2BC5 HEPH HIKESHI HMGN3 HSPA1A HTATIP2 ID3 IFITM1 IFITM2 IFITM3 IGFBP2 IGFBP4 IGFBP5 IGFBP7 INHBA ITGA6 ITGAV JUP KCNK2 KDM5D KISS1 KLHL9 KMT5B KRT18 KRT19 KRT7 LAMB1 LAMB2 LBH LDB2 LHX2 LIMCH1 LPAR6 LRP5 LRRC17 LTBP2 LUM LXN MAB21L2 MAP3K7CL MARCKSL1 MDK ME1 MEST MFAP4 MFAP5 MFGE8 MGMT MGP MLLT3 MN1 MTCL1 MXRA5 MXRA8 MYH10 MYL9 MYLK NACC2 NAP1L3 NEDD9 NEK7 NFE2L3 NGF NID1 NID2 NLGN4X NNMT NOP53 NOX4 NPR3 NR2F2 NRCAM NREP NTF3 NTM NUAK1 NUTF2 OPN3 OXTR P3H2 PADI2 PALLD PAWR PBX1 PDCD4 PDGFD PDGFRA PDLIM4 PLAT PLCB4 PLIN2 PLK2 PLSCR4 PNMA8A POLR1D POSTN PPIC PPM1H PPP1R12A PRR16 PRSS12 PRSS23 PSPH PTGIS PTK7 PTPRF PXDN RAB11FIP1 RAB4A RBM7 RBP1 RCAN2 RCBTB2 RCN3 RFTN1 RGS4 RGS5 RHOB RPS4Y1 RPS6KA2 SACS SCG2 SCHIP1 SCN3A SCN9A SCRG1 SDC3 SELENBP1 SELENOP SEMA3A SERPINF1 SERPINH1 SFRP1 SIX3 SLC16A4 SLC25A6 SLC2A10 SLC30A1 SLC7A11 SLC7A5 SMURF2 SOCS2 SOX11 SOX4 SPARC SPOCK1 SPON2 STK38L STT3A SULF1 SUSD5 TAGLN TAX1BP3 TCEAL2 TCF7L1 TDG TES TGFB1I1 TGFB2 THBS1 THY1 TMEM35A TNFRSF11B TNNC1 TNS3 TOB1 TOX TP53 TP53I3 TPD52L1 TPM1 TPM2 TRAM2 TRHDE TRIM58 TSPYL5 TUBA1A TUBB2A TUBB2B TUFT1 TUSC3 UAP1 USP9Y VCAM1 VCAN YIPF3 ZFPM2 ZFTA ZHX2 ZIC1 ZNF140 ZNF185 ZNF302 ZNF423 ZNF43 ZNF468 ZNF665 ZNF83 ZNF84 ZNF91 ZNHIT6 ZSCAN18

Column: oncotarget-07-0593-s004.xls-GBM_vs_NormalBrain_Up-Reg-GeneSymbol
Caption: showed 3521 genes that were de-regulated. Of these, 2118 were up-regulated, as given in **Supplementary Table S3**
Genes (2090): A2M AAMDC AAR2 AASS AATF ABCA1 ABCA8 ABCB7 ABCC3 ABCC4 ABCD3 ABCF1 ABHD11 ABHD4 ABL1 ACAA1 ACADVL ACKR3 ACLY ACOT9 ACOX2 ACP6 ACSS3 ACTA2 ACTB ACTG1 ACTL6A ACTMAP ACTN1 ACTN4 ADA2 ADAM12 ADAM9 ADAMTS5 ADAMTS9 ADAP2 ADGRG1 ADGRL4 ADH5 ADM ADNP ADORA3 ADPGK ADSL AEBP1 AFF1 AGA AGBL5 AGO1 AGPAT5 AGT AHCTF1 AHCY AHCYL2 AHR AIF1 AIMP1 AIMP2 AK2 AKR1A1 AKR1B1 AKT1 ALDH1L1 ALDH3A2 ALDH7A1 ALG5 ALG6 ALG8 ALOX5 ALOX5AP ANG ANGPT1 ANGPT2 ANGPTL2 ANGPTL4 ANKRD10 ANOS1 ANP32B ANXA1 ANXA2 ANXA4 ANXA5 AP1S2 AP3B1 APBA3 APEX1 APH1A APLNR APOC1 APOC2 APOE APOLD1 APRT AQP4 ARAF ARAP3 ARC ARF4 ARFGAP3 ARFIP1 ARGLU1 ARHGAP1 ARHGAP17 ARHGAP29 ARHGDIB ARHGEF40 ARHGEF6 ARHGEF7 ARL4A ARL4C ARPC1B ARPC5 ARSJ ASCC3 ASCL1 ASF1B ASPM ASPN ATAD2 ATAD2B ATF1 ATF3 ATF4 ATP10D ATP13A1 ATP1B3 ATP5MF ATP6V0E1 ATRAID AUP1 AURKA AZGP1 B2M B4GALT5 BACE2 BAG3 BANF1 BANP BARD1 BAX BAZ1A BAZ2B BBOX1 BBX BCAN BCAT1 BCHE BCL10 BCL2A1 BCL6 BDH2 BET1 BGN BICD1 BIRC2 BIRC5 BLM BLOC1S1 BMP2 BNIP2 BORA BPNT2 BRCA1 BST2 BTF3 BTG1 BTG2 BTG3 BTN2A2 BTN3A1 BTN3A2 BTN3A3 BUB1B BUD23 BUD31 BZW1 BZW2 C19orf53 C1QA C1QB C1QTNF1 C1R C1RL C1S C1orf54 C3 C5AR1 C5orf15 C6orf62 C8orf33 CA12 CA2 CA3 CA9 CAAP1 CAD CALCOCO2 CALCRL CALD1 CALR CALU CANT1 CANX CAP1 CAPG CAPN2 CAPRIN1 CAPZA1 CAPZA2 CARD8 CARHSP1 CASK CASP1 CASP3 CASP4 CASP6 CASP7 CAST CAT CAV1 CAV2 CAVIN1 CBFB CBX3 CBX5 CBY1 CCDC102B CCDC15 CCDC90B CCDC93 CCL2 CCL20 CCN1 CCN2 CCNA2 CCNB1 CCNB2 CCND2 CCNG1 CCNL1 CCNL2 CCR1 CCT6A CD14 CD151 CD163 CD164 CD248 CD300A CD302 CD320 CD44 CD47 CD53 CD58 CD63 CD74 CD81 CD86 CD9 CD93 CD99 CDC20 CDC23 CDC25B CDC42EP4 CDC42SE1 CDC45 CDC73 CDCA3 CDH11 CDH2 CDH5 CDK1 CDK2AP1 CDK2AP2 CDK4 CDK5RAP3 CDKN1A CDKN2C CDKN3 CDO1 CEBPB CEBPD CEBPG CENPA CENPE CENPF CENPM CENPN CENPU CEP192 CEP55 CERS2 CETN3 CFAP298 CFI CFLAR CHCHD2 CHCHD3 CHD1 CHD4 CHEK1 CHFR CHI3L1 CHI3L2 CHIC2 CHMP2A CHODL CHPF2 CHRNA9 CHST2 CHST7 CHSY1 CIAO2B CIB1 CITED1 CKAP2 CKAP4 CKLF CKS1B CKS2 CLCC1 CLDN5 CLEC2B CLEC5A CLEC7A CLIC1 CLIC4 CLIP2 CLK2 CLN3 CLN5 CLNS1A CLPP CLU CMC4 CMTM6 CNGA3 CNIH4 CNN3 CNOT2 COA4 COL11A1 COL18A1 COL1A1 COL1A2 COL3A1 COL4A1 COL4A2 COL4A5 COL5A1 COL5A2 COL6A1 COL6A2 COL6A3 COL9A3 COLGALT1 COLGALT2 COMMD10 COMMD4 COMT COPB1 COPB2 COPE COPZ1 COPZ2 COQ2 CORO1C COXFA4L2 CP CPM CPNE1 CPNE3 CPSF4 CPVL CREB3L2 CRELD2 CROT CRTAP CRTC3 CRY1 CRYAB CRYBG3 CRYZ CSF1R CSNK1A1 CSPG4 CSRP2 CSTA CSTB CTBS CTDNEP1 CTDSP1 CTDSP2 CTNNA1 CTNNAL1 CTNND1 CTNS CTSA CTSB CTSC CTSK CTSL CTSO CTSS CUEDC1 CUL4A CUX1 CXCL10 CXCL8 CXCR4 CYB561D2 CYBA CYBB CYBC1 CYBRD1 CYFIP1 CYP20A1 CYP27A1 CYREN CYTL1 DAB2 DAD1 DAG1 DAP DAP3 DARS1 DBF4 DBI DCHS1 DCPS DDAH2 DDB2 DDIT4 DDOST DDR1 DDR2 DDX17 DDX27 DDX39A DDX3X DDX47 DDX5 DDX56 DECR1 DEK DENND2A DENND2B DENND2D DEPP1 DERA DERL2 DESI2 DHFR DHRS1 DHRS3 DHX15 DHX40 DIABLO DIMT1 DIRAS3 DKC1 DKK1 DLG5 DLGAP5 DMTF1 DNAAF5 DNAJB1 DNAJB6 DNAJC10 DNAJC15 DNAJC2 DNALI1 DNASE2 DNMBP DNMT1 DNPEP DOK5 DPF2 DPM3 DPP3 DPY19L1 DPY19L4 DPYD DPYSL3 DRAM1 DRC9 DSE DTL DTNA DTYMK DUSP1 DUSP4 DUSP6 DVL3 DYNC2I1 DYNLT1 DYRK4 E2F6 ECHDC2 ECI1 ECI2 ECM2 ECT2 EDEM2 EDNRA EDNRB EEF1A1 EEF1AKMT3 EEF1B2 EEF1D EEF1G EFEMP1 EFEMP2 EFHC1 EFNA1 EGFR EGLN1 EGR1 EGR2 EHD2 EHD4 EIF2AK1 EIF2AK3 EIF2B1 EIF2B2 EIF3B EIF3D EIF3E EIF3F EIF3G EIF3I EIF4A1 EIF4A3 EIF4E2 EIF4EBP1 EIF4G2 EIF6 ELAVL1 ELF1 ELK3 ELN ELOVL2 ELOVL5 ELP4 EMG1 EMP1 EMP3 EN1 ENAH ENG ENPEP ENTPD1 ENTR1 EPAS1 EPCIP EPS8 ERAP2 ERBB2 ERBIN ERGIC3 ERLIN2 ERMAP ERP29 ERP44 ESF1 ESM1 ESPL1 ETAA1 ETHE1 ETV1 EVI2B EXOSC10 EXOSC8 EXT2 EYA4 EZH2 F13A1 F2R F3 FABP5 FABP7 FADD FAM111A FAM114A1 FAM114A2 FAM120A FAM174C FANCG FANCI FAS FAT1 FAU FBL FBLN5 FBN1 FBXL12 FBXL7 FBXO5 FCER1G FCGBP FCGR2A FCGR2B FCGRT FDX1 FEM1C FERMT2 FGR FILIP1L FJX1 FKBP10 FKBP11 FKBP14 FKBP15 FKBP5 FKBP9 FLNA FLNC FMOD FN1 FNBP1L FNBP4 FNDC3B FNTA FOS FOXD1 FOXM1 FOXO1 FPGT FPR1 FSTL1 FTL FUBP3 FXYD5 FYN FZD1 FZD2 FZD5 FZD7 G3BP1 G6PC3 GAA GADD45A GADD45B GAL3ST4 GALNT1 GALNT10 GALNT2 GALNT7 GALR1 GANAB GAPDH GARRE1 GAS1 GATAD1 GATAD2A GATM GBE1 GBP1 GBP2 GCC1 GEM GEMIN6 GFAP GFPT2 GGH GID8 GIMAP6 GINS1 GINS2 GLA GLB1 GLDC GLG1 GLIPR1 GLT8D1 GM2A GMFG GMNN GMPS GNA12 GNAI2 GNAI3 GNB2 GNG11 GNG12 GNG5 GNL2 GNL3 GNPDA1 GNS GOLIM4 GOLM1 GOLPH3 GPC1 GPNMB GPR137B GPR183 GPR65 GPSM2 GPX1 GPX3 GPX7 GRAMD2B GRN GSAP GSDME GSN GSPT1 GSTK1 GSTP1 GTF2A2 GTF2H3 GTF2IRD1 GTF3A GTF3C2 GTSE1 GUSB GYG1 GYPC GYS1 H1-0 H1-2 H1-3 H1-4 H2AC6 H2AX H2AZ1 H2AZ2 H2BC12 H2BC21 H3-3B H4C3 HADHB HAMP HAS2 HAT1 HAUS4 HBP1 HCK HCLS1 HDAC1 HDGF HDHD5 HEATR1 HEBP2 HEG1 HERC5 HERPUD1 HES1 HEXA HEXB HEY1 HIF1A HILPDA HIP1 HJURP HK2 HLA-A HLA-B HLA-C HLA-DMB HLA-DPA1 HLA-DPB1 HLA-DQA1 HLA-DQB1 HLA-DRA HLA-DRB4 HLA-E HLA-F HLA-G HMBOX1 HMBS HMG20B HMGB1 HMGB2 HMGCL HMGN1 HMGN2 HMGN4 HMMR HMOX1 HNMT HNRNPA2B1 HNRNPAB HNRNPC HNRNPH1 HNRNPK HNRNPM HNRNPUL1 HOMER3 HOXA1 HOXA10 HOXA2 HOXA4 HOXA5 HOXA7 HOXA9 HOXB2 HOXB7 HOXC10 HOXC6 HOXD4 HPGDS HPS5 HRH1 HS1BP3 HS3ST3A1 HSD17B10 HSD17B7 HSP90B1 HSPA1A HSPA5 HSPA6 HSPB1 HSPBAP1 HSPD1 HSPE1 HSPG2 HTRA1 HUWE1 HYAL2 ICAM3 ID1 ID2 ID3 ID4 IDH1 IER2 IER3 IER5 IFI16 IFI30 IFI35 IFI44 IFI44L IFI6 IFITM2 IFITM3 IFNAR2 IFNGR1 IFNGR2 IFRD1 IFRD2 IFT20 IFT52 IFT56 IGF2BP2 IGF2BP3 IGFBP2 IGFBP3 IGFBP4 IGFBP5 IGFBP7 IKBKB IL10RA IL10RB IL11RA IL13RA1 IL13RA2 IL1R2 IL1RAP IL32 ILF2 ILK IMPDH2 INHBB INPPL1 INTS12 INTS13 INTS8 INTS9 IPO4 IPO9 IQGAP1 IQGAP2 IRAK1 IRF1 IRF7 IRS2 ISG15 ISG20 ITGA2 ITGA5 ITGA7 ITGAE ITGAV ITGB1 ITGB2 ITGB3BP ITGB5 ITGB8 ITPA ITPR2 ITPRID2 IVNS1ABP JAG1 JAM2 JAM3 JMJD6 JPT1 JUN JUNB KANK2 KANSL2 KARS1 KAT2B KAT6A KBTBD2 KCNE4 KCNJ16 KCNJ8 KCNMB1 KCTD12 KCTD3 KCTD5 KDELR1 KDELR2 KDM3A KDM5A KEAP1 KHDC4 KHSRP KIAA0040 KIF11 KIF14 KIF15 KIF18B KIF20A KIF23 KIF2C KIF4A KLF10 KLF6 KLHDC8A KLHL27 KLHL7 KNTC1 KPNA2 KRCC1 KRT10 KXD1 LAIR1 LAMA2 LAMA4 LAMA5 LAMB1 LAMB2 LAMC1 LAMC3 LAMP1 LAMP2 LAMTOR2 LAMTOR3 LANCL2 LAP3 LAPTM4A LAPTM4B LAPTM5 LARP4 LBR LCP2 LDHA LEF1 LEFTY2 LEPROT LGALS1 LGALS3 LGALS3BP LGTN LHFPL2 LHFPL6 LIF LIMA1 LIMS1 LITAF LMAN2L LMCD1 LMNA LMNB1 LMNB2 LMO2 LONP1 LOX LOXL1 LOXL2 LPAR6 LPCAT1 LPL LPP LPXN LRIG1 LRP1 LRP10 LRRC17 LRRC59 LRRFIP1 LRRN3 LSG1 LSM14A LSM2 LSM5 LSM7 LTBP1 LTBP2 LTBP3 LTF LUC7L LUC7L2 LUC7L3 LUM LY75 LY96 LYN LYPD1 LYPLA1 LYSET LYZ MACROH2A1 MAD2L1 MAFB MAFF MAGT1 MAK16 MALT1 MAN1C1 MAN2B1 MAOB MAP3K7CL MAP4 MAPK1IP1L MAPK7 MAPRE1 MARCHF3 MARCKS MAT2A MATN2 MAVS MBD2 MCAM MCCC2 MCL1 MCM2 MCM3 MCM5 MCM6 MCM7 MCUB MDFIC MDK MED1 MED17 MED20 MEIS1 MELK MEOX2 MEPCE MEST METRN METTL3 MEX3C MFSD1 MFSD12 MGP MGST2 MICALL2 MID1 MIOS MIS12 MKI67 MKLN1 MKNK2 MLC1 MLEC MLH1 MMP2 MMP9 MNS1 MOB1A MORC4 MOXD1 MPV17 MPZL1 MRC2 MREG MRM2 MRPL13 MRPL23 MRPL42 MRPS14 MRPS33 MS4A4A MS4A6A MSN MSRB1 MST1 MSX1 MT1H MT1HL1 MT1X MT2A MTCH2 MTERF3 MTHFD1 MTHFD2 MTMR11 MUTYH MVP MX1 MXRA5 MXRA8 MYBL1 MYC MYD88 MYDGF MYL12A MYL6 MYL9 MYO10 MYO1B MYO5C MYOF NAA38 NAGA NAIP NAMPT NAV2 NCAPD2 NCAPG NCAPG2 NCBP2 NCK1 NCOA6 NCSTN NDC80 NDUFA7 NDUFB7 NECAP2 NEDD9 NELFCD NEMP1 NES NEU1 NFE2L2 NFIC NFIL3 NFKB1 NFKBIA NGLY1 NIBAN1 NID1 NID2 NINJ1 NIPSNAP2 NKIRAS2 NKX2-2 NMB NME4 NMI NNMT NOC3L NOL11 NOL8 NONO NOP10 NOP53 NOP56 NOTCH1 NOTCH2 NOX4 NPAS3 NPC2 NPL NRAS NSL1 NSMAF NSUN5 NT5DC2 NT5E NUBP1 NUBP2 NUDT1 NUP107 NUP205 NUP37 NUP42 NUP43 NUP54 NUP85 NUP93 NUPR1 NUSAP1 NVL NXT1 NXT2 OAS1 OAS3 OBSL1 ODC1 ODR4 OFD1 OGFOD3 OGFRL1 OIP5 OLFML2A OLFML3 OLIG2 ORAI3 ORMDL2 OS9 OSBPL11 OSBPL3 OSBPL9 OXA1L OXSM OXSR1 OXTR P2RY1 P3H1 P3H2 P3H4 P4HA1 P4HB PABPC1 PABPC3 PACSIN2 PAICS PALLD PAN2 PAPOLA PAPSS2 PARP12 PARP4 PAXBP1 PAXIP1 PBK PBX3 PCBP2 PCDH12 PCGF1 PCLAF PCMTD2 PCNA PCOLCE PCOLCE2 PCSK5 PDCD6IP PDE4B PDGFA PDGFC PDGFD PDGFRA PDGFRB PDIA3 PDIA4 PDIA5 PDIA6 PDLIM1 PDLIM2 PDLIM3 PDLIM4 PDLIM5 PDPN PECAM1 PEMT PEPD PEX12 PEX2 PFDN5 PFKFB3 PFN1 PGF PGLS PGM1 PGM3 PHACTR4 PHB1 PHB2 PHC1 PHC2 PHF10 PHF11 PHF21A PHKA1 PHLDA1 PI3 PIEZO1 PIGF PIGG PIGN PIGT PIK3C2A PIK3C3 PIMREG PIPOX PITPNC1 PKD2 PKN1 PKN2 PLA2G2A PLA2G4A PLA2G5 PLAAT4 PLAC8 PLAT PLAU PLAUR PLBD1 PLCD1 PLEKHF2 PLGRKT PLIN2 PLIN3 PLK1 PLOD1 PLOD2 PLOD3 PLP2 PLS3 PLSCR1 PLSCR3 PLSCR4 PLTP PLVAP PLXDC1 PLXNB2 PMP2 PMP22 PMPCB PNN PNP PODXL POFUT1 POGLUT1 POGLUT2 POLD2 POLD3 POLE2 POLI POLR2F POLR2G POLR2H POLR2J POLR2L POMZP3 PON2 POP4 POP5 POR POSTN POT1 POU3F2 PPA2 PPIB PPIC PPIH PPM1D PPP1CA PPP1CB PPP1CC PPP1R14B PPP1R8 PPP4C PPP4R1 PRC1 PRCP PRDX4 PRDX6 PRELID3B PRIM1 PRKCSH PRKD1 PRKD2 PRKD3 PRKRIP1 PRMT1 PRMT3 PROM1 PROS1 PRPF40A PRR11 PRR14 PRRC1 PRRX1 PRSS23 PSENEN PSMA2 PSMA5 PSMA7 PSMB8 PSMB9 PSMC2 PSMC3IP PSMC4 PSMD9 PSME1 PSME2 PSMF1 PSPH PSRC1 PTBP1 PTGS1 PTMA PTN PTP4A3 PTPN12 PTPN13 PTPN2 PTPRC PTPRZ1 PTTG1 PTTG1IP PTX3 PUS7 PXDC1 PXDN PYCARD PYGL QKI RAB13 RAB20 RAB27A RAB29 RAB31 RAB32 RAB5IF RAB8A RAB9A RAC2 RACGAP1 RACK1 RAD51AP1 RAE1 RAF1 RAI14 RALA RALY RAMP1 RAP1A RARRES2 RASL12 RASSF2 RB1 RBBP4 RBBP7 RBBP8 RBCK1 RBL2 RBM15 RBM22 RBM28 RBM3 RBM39 RBM42 RBM47 RBM7 RBMS1 RBP1 RCAN1 RCBTB2 RCC1L RCN1 RDX RECQL RELA REPIN1 RER1 REV3L REXO2 RFC2 RFC4 RFC5 RFTN1 RFX4 RFXANK RGL2 RGS1 RGS16 RGS19 RGS2 RGS3 RHBDF1 RHOA RHOB RHOBTB3 RHOG RHOQ RIT1 RMDN1 RMI1 RNASE2 RNASE4 RNASE6 RNASEH2A RNASET2 RND2 RND3 RNF114 RNF130 RNF138 RNPEP RO60 ROBO1 ROCK1 RP2 RPA1 RPA3 RPGR RPIA RPL10 RPL11 RPL12 RPL13 RPL13A RPL18 RPL19 RPL23 RPL26L1 RPL27 RPL27A RPL28 RPL29 RPL30 RPL35 RPL36 RPL39 RPL5 RPL7A RPL8 RPLP0 RPLP1 RPLP2 RPN1 RPN2 RPS10 RPS11 RPS15 RPS15A RPS16 RPS17 RPS18 RPS19 RPS2 RPS20 RPS21 RPS26 RPS27 RPS27L RPS28 RPS29 RPS3 RPS3A RPS4X RPS4Y1 RPS5 RPS6 RPS7 RPS8 RPS9 RPSA RRAGC RRAS RRBP1 RRM1 RRM2 RSRC1 RSRP1 RTP4 RTRAF RUBCNL RUFY1 RUVBL2 RWDD1 RXYLT1 RYK S100A10 S100A11 S100A2 S100A4 S100A6 S100A8 S100A9 S100B S100PBP SALL1 SAMSN1 SAP30 SAP30BP SAP30L SAR1B SASH3 SAT1 SAXO6 SCAF11 SCAMP2 SCAMP4 SCHIP1 SCNM1 SCP2 SCRG1 SCUBE2 SDC3 SDCBP SDF2L1 SDF4 SEC11A SEC13 SEC14L1 SEC23B SEC24A SEC31A SEC61A1 SEC61B SEC61G SELENOF SEMA5A SEPTIN10 SEPTIN9 SERBP1 SERF2 SERPINA1 SERPINA3 SERPINB1 SERPINB6 SERPINE1 SERPING1 SERPINH1 SETD5 SF3A2 SF3A3 SF3B1 SF3B4 SF3B5 SFPQ SFRP4 SGCB SGCE SGPL1 SGSH SH3BP4 SH3GL1 SH3GLB1 SHC1 SHCBP1 SHLD2 SHMT2 SHOX2 SIL1 SINHCAF SKP2 SLA SLAMF8 SLC16A1 SLC16A4 SLC25A1 SLC25A13 SLC25A15 SLC25A24 SLC26A2 SLC27A3 SLC2A1 SLC2A10 SLC2A4RG SLC2A5 SLC31A1 SLC33A1 SLC35D1 SLC35D2 SLC35F2 SLC38A10 SLC38A6 SLC39A14 SLC39A6 SLC3A2 SLC43A3 SLC4A2 SLC4A4 SLC6A8 SLC7A7 SLCO2B1 SLPI SMAD1 SMAD5 SMARCA1 SMARCC1 SMARCE1 SMC1A SMC4 SMC5 SMOX SMURF2 SNAI2 SNAP23 SNAPC1 SNCAIP SND1 SNRNP200 SNRPB SNRPB2 SNRPD2 SNRPD3 SNRPE SNRPF SNRPG SNX5 SNX6 SNX7 SOAT1 SOCS2 SOD2 SOWAHC SOX11 SOX2 SOX4 SOX9 SP100 SP110 SP140L SP3 SPAG16 SPARC SPATA6 SPATS2L SPECC1L SPG11 SPG21 SPON2 SPOUT1 SPP1 SPRY1 SPRY2 SPRY4 SPTSSA SQOR SRBD1 SREK1 SRGN SRI SRPRB SRPX SRPX2 SRRM2 SRRT SRSF1 SRSF10 SRSF11 SRSF2 SRSF3 SRSF9 SSBP1 SSPN SSR1 SSR2 SSR4 SSRP1 STAB1 STAC STAG1 STAG2 STAT1 STAT3 STC1 STC2 STEAP3 STK10 STK17A STK3 STOM STT3A STX10 STYXL1 SUCLG2 SUCO SULF1 SUSD6 SUZ12 SWAP70 SYDE1 SYNCRIP SYNE2 SYNM SYNPO SYPL1 TACC3 TAF10 TAF7 TAGLN TAGLN2 TANK TAP1 TAPBP TARBP2 TARDBP TARS1 TASOR TAX1BP3 TBC1D16 TBL2 TCEA1 TCEAL9 TCF12 TCF3 TCF4 TCF7 TCF7L1 TCIM TCIRG1 TCTN1 TDG TEAD1 TEFM TENM4 TENT5A TEX261 TFDP1 TFPI TFRC TGFB1I1 TGFB3 TGFBI TGFBR2 TGIF1 THADA THBS4 THOC1 THOC2 TIA1 TIGAR TIMM13 TIMM8B TIMP1 TIMP2 TIMP3 TIMP4 TIPARP TIPIN TLCD3A TLE2 TLN1 TLR2 TM7SF3 TM9SF1 TM9SF4 TMBIM1 TMBIM4 TMBIM6 TMCO1 TMED1 TMED10 TMED3 TMED5 TMED7 TMEM100 TMEM106B TMEM106C TMEM123 TMEM140 TMEM147 TMEM158 TMEM165 TMEM168 TMEM176A TMEM176B TMEM187 TMEM204 TMEM214 TMEM230 TMEM231 TMEM248 TMEM255A TMEM258 TMEM33 TMEM38B TMEM43 TMEM45A TMEM59 TMEM87A TMOD1 TMSB15A TMSB15B TMT1A TMX1 TNC TNFAIP3 TNFAIP6 TNFRSF10B TNFRSF12A TNFRSF1A TNFRSF1B TNFRSF21 TNIP1 TNIP2 TNPO1 TOB2 TOM1L1 TOP1 TOP2A TOR1AIP1 TOR1B TP53 TP53I3 TPD52L2 TPM2 TPM4 TPP1 TPR TPRKB TPST1 TPT1 TPX2 TRA2A TRAM1 TRAM2 TREM1 TREM2 TRIAP1 TRIB2 TRIB3 TRIM14 TRIM21 TRIM22 TRIM24 TRIM28 TRIM5 TRIM9 TRIO TRIOBP TRIP6 TRMT13 TRMT5 TRRAP TSEN34 TSKU TSPAN12 TSPAN3 TSPAN31 TSPAN4 TSPAN6 TSPO TTC27 TTC28 TTC31 TTI2 TTK TUBB2B TUBB6 TUFM TULP3 TUT7 TWF1 TWIST1 TWSG1 TXLNA TXNDC15 TXNDC5 TXNIP TYMS TYROBP TYW1 U2AF1 UAP1L1 UBA52 UBA7 UBE2A UBE2C UBE2E1 UBE2H UBE2L6 UBE2S UCKL1 UCP2 UFD1 UNC119B UNC50 UNG UPP1 UQCR11 UQCRQ USP1 USP3 USP39 UTP20 UTP6 UXT VAMP3 VAMP5 VAMP8 VASH1 VASP VAT1 VAV3 VCAM1 VCAN VCL VEGFA VEZF1 VGLL4 VIM VKORC1 VOPP1 VPS13C VPS16 VPS37B VRK3 VSIG4 VWA5A VWF WAS WASF2 WASHC4 WDR1 WDR26 WDR3 WDR41 WDR5B WDR6 WDR83OS WEE1 WIPF1 WIPI1 WLS WNT5A WRN WSB1 WSCD1 WTAP WWC3 WWTR1 XAF1 XPO1 XPOT YAP1 YBX1 YBX3 YES1 YIF1A YJU2B YKT6 YTHDF1 ZBED1 ZBED8 ZBTB20 ZC3H11A ZC3H4 ZC3HAV1 ZCCHC10 ZCCHC8 ZDHHC4 ZEB1 ZFAND6 ZFHX4 ZFP36 ZFP36L1 ZFP36L2 ZFYVE26 ZIC1 ZKSCAN7 ZMPSTE24 ZMYM6 ZNF107 ZNF117 ZNF12 ZNF146 ZNF177 ZNF207 ZNF211 ZNF217 ZNF22 ZNF232 ZNF266 ZNF302 ZNF395 ZNF410 ZNF432 ZNF443 ZNF45 ZNF532 ZNF593 ZNF606 ZNF652 ZNF665 ZNF721 ZNF83 ZNF862 ZNHIT1 ZPR1 ZWINT ZXDC ZYX
